Gene lists read by software from the paper's tables and supplementary files (Rummagene). Names were converted to human gene symbols, whatever the organism studied; row order is not kept.

Genes (7): ATP5PF, F2, F3, F5, F7, F8, PSAT1
Column: 1756-0500-3-301.nxml--Fusion_protein
Caption: site for the reverse primer except for the full-length Crmyc2 and the deletion mutant F**1**  Oligonucleotides used for the amplification of full-length or deletion mutants of Crmyc2 or for the reconstitution of sequences encoding the putative NLSs of the CrMYC2 proteinCrMYC2F1F2F3F4F5F6F7F8NLS1NLS2NLS3NLS4

Paper: PMC2994886
